Paper: PMC12674601
Gene lists read by software from the paper's tables and supplementary files (Rummagene). Names were converted to human gene symbols, whatever the organism studied; row order is not kept.

Column: NIHMS2113394-supplement-Table_S2.xlsx-ST2B-names
Genes (1202): VWC2, CPLANE1, ATXN7L1, CHST3, STEAP2, STOX2, PBX3, RDX, AHI1, PCBP3, GPC6, RORB, KAT2B, NKX6-2, CRISPLD1, B3GAT2, ZNF286A, PREX2, LRRN1, CTNND2, SMAD2, CADPS, FAM228B, LNPEP, SCD, VIM, SYNPR, VAT1L, SAXO2, R3HDM1, LEF1, SUMF1, BMPR1B, DPP6, ABI2, CENPV, TBR1, FTH1, MAP3K1, NHS, SST, CHST15, FAM171A1, SLC24A4, MNS1, CCDC88C, SFRP1, EBF3, DBN1, MEF2C, TPT1, CNTN5, GRIA3, DPH6, RCAN2, LDLRAD4, MAP7, PARM1, NHSL1, FADS2, SYP, KIF21A, MCUR1, BCL11A, DNAJC3, INSIG1, OTX2, ZBTB20, ARHGAP26, RARB, EPHA5, LRRC49, DNAH6, NR3C2, KCNN2, CDH12, AP3S1, RGS8, PRKCE, ANK3, NFIA, SCUBE1, CTSB, COL6A2, ELAPOR1, ZFYVE16, CARM1, SAMD11, FIGN, SHISA9, SRPK1, TEX9, KHDRBS2, LDAH, ITPKB, SP140L, DLGAP1, ACMSD, SAMD4A, SNTB1, TJP1, SLC6A1, FAT3, CRIM1, ZNF551, FBXL14, DYNC1I1, UNC13B, RREB1, AGBL4, FAT4, JAM3, TMEFF2, GRIA2, REV3L, SNX32, PTGDS, SCN9A, DLK1, CELF2, TCF7L2, HMGN3, VGLL3, MGST1, STK17A, PTPRG, ST3GAL1, TMOD2, ZNF766, ZNF462, PDXDC1, NLGN1, IDI1, BCAS3, STXBP4, DOCK10, MTMR12, COL15A1, VRK2, STIM1, GRIN3A, TCERG1L, FHIT, EPB41L4B, VAV3, PPM1E, CAPN2, PLEKHB2, TGFB2, SH3RF3, MAP3K5, GALNT10, GAD1, SLC4A10, KHDRBS3, SHANK2, COG6, FNDC3A, KCNK9, SRRM4, SEL1L3, MT-CO2, RARRES1, DYNC2H1, ZMAT4, PTAR1, GAREM1, ADARB2, PLPPR5, ADCY1, BCL11B, PDGFC, HTR2C, TET2, SFXN5, FEZ1, ABCD2, ARPP21, IL1RAPL1, ASIC2, LDLR, CDK14, ARHGAP12, PPM1H, PRKCG, ARHGAP20, CRYM, PTPRM, ABLIM1, RNF144A, EML1, PID1, NRXN1, PAX3, STS, CREB3L2, SOX4, CRYAB, THRA, TAC1, ZNF804B, EFHC1, SRGAP2C, NMNAT2, ADAM22, NKD1, CAMKV, MYO1E, AKT3, PCDH17, IFT27, FRMD3, ELAVL4, SHB, WDR47, NOVA1, SASH1, LRRC7, IDH1, CRLF3, DGCR2, TRPC4, STXBP1, GRM7, LURAP1L, HNRNPA2B1, TMTC2, MINDY2, FREM2, CATSPERT, NAV3, ARRDC3, KCNV1, TCF4, SLC44A1, GPCPD1, RAPGEF4, CNTN6, SRGAP2B, CYP51A1, KMT2C, FOXP2, ERAP1, ZNF354C, SORL1, SULF2, MEIS1, OCA2, PTPRR, THSD7B, AASS, TRPM3, PLCB4, ERBB4, PIP4P1, VIPR2, GRIA1, ARHGAP10, PTPRT, TMTC1, NME5, GLRB, B2M, SLC16A9, MTAP, DACT1, LSAMP, RABAC1, RASGEF1B, PLXND1, SEMA3A, PDGFD, BAIAP2L1, KCNIP4, BHLHE40, CACNG8, CDK15, PROS1, TRPS1, DNAH14, KCNMB4, ANKH, SPATS2L, ZNF248, BICC1, AQP4, DENND2A, IL33, RAPGEF2, FBN1, MLLT3, SNTG1, TANC2, SYT16, ZNF618, CEP15, DOCK9, NDST4, UGGT2, POLR1C, SRSF7, PPARGC1A, SATB2, DHCR24, SIAH3, ELN, RPH3A, MMP16, NTSR1, ZIC3, CHST9, NFIB, STXBP5L, PRDM8, ZNF33B, COL28A1, ZDBF2, CALB2, PCCA, ADCY8, BCAP29, PLOD2, ABRACL, CACNA1A, PTPN3, CPE, GNB5, NEK9, SGCZ, TG, INPP4B, SPARC, ZNF454, ESRRG, PAK5, WWOX, ZNF608, PLXNA4, GRM4, FDFT1, CALCRL, IGFBP5, DCLK2, GULP1, SEZ6, UNC5D, ADGRV1, HS3ST4, NXPH1, TPD52L1, CLMP, PDZRN4, SPOCK1, TMEM163, SPEF2, PLXNC1, PRKCA, LRRTM3, ITGAV, TTC8, AFF3, GRIK1, FRMD4A, CEP112, CCDC85A, ADAMTS3, TBC1D31, ZNF536, CDH8, KLHL13, SCN7A, IQSEC1, LPAR1, FAM149A, OLFM3, CTSC, NR4A3, LHFPL6, PDCD7, MARCHF1, ICA1, EYS, CDH13, KIF13A, EPHB6, FOXG1, STK32A, CEP85L, PCNT, ADAMTSL1, FAM13C, CACNA1D, NFIX, TSPAN5, CAST, XYLT1, DISC1, SLIT3, MAP6, SLC9A7, BTD, SPMIP2, KCNK12, PLEKHG1, GNAI1, STK3, APBB2, DISP3, FSTL5, HSPA5, DACH1, MAST4, MRTFA, IGFBP7, NCKAP5, NOL4, EPCIP, GJC1, MCM3AP, ATRNL1, ANXA1, DUOX1, ARHGAP21, WASF1, RPS6KC1, GRID2, RUNDC3B, ZFHX3, DCAF6, PLD5, MEST, DNAI4, ESR2, C1orf21, NRG2, ELAVL2, UNC5A, SLC2A4RG, TNRC18, PPM1L, RFLNA, HDAC5, WNT5B, MYT1L, PDE1C, FBXL7, SMAD1, HECW1, BACE2, PLCL1, CFTR, PITPNC1, KCNJ6, CAMK4, LRCH1, KCNQ5, KCNMA1, AKAP6, ATP1B1, CSMD3, MAK, TTC6, RBFOX1, NDST3, CAP2, TMEM196, SLC9A9, MALT1, MSH2, NPAS3, KCNH8, CCSER1, HERC3, PTPRS, UBR5, SAMD3, FRRS1L, DSCAM, VWC2L, ANKRD44, DECR1, IGF2BP3, NAALAD2, FAM107B, RALGAPA2, SHROOM2, EBF1, PCDH7, TLE4, APOBEC4, LPL, LRRIQ1, KLHL14, AAMDC, NTS, RORA, ARL9, PIK3R3, FLRT2, PPA2, SPTAN1, CAMK2D, MSI2, NIN, TMEM132B, CDON, FDPS, C8orf34, HIVEP2, TRPC5, MEP1B, EVC, FTL, USP6NL, ARHGAP24, MED13L, VRK1, H1-2, PPP3CA, RAP2A, TAFA4, ROBO1, CADM1, ZNF804A, CAPS2, NETO1, PLPPR1, REPS2, NLK, MAGI1, RGL1, CDKL5, SP3, ZFHX2, BRINP3, FMNL2, LTBP4, ACAT2, CHN1, STARD4, ACTR3B, RRBP1, PALM2AKAP2, DZIP3, SPATS2, SH3GLB1, FBN3, YEATS2, HS6ST3, STXBP6, RNF24, CACHD1, GPR22, MT-CO3, MAB21L1, PDE9A, DCLK3, MT-CYB, WDR64, LYST, PCDH10, HIF3A, TMEM150C, CFLAR, STK33, NELL2, POLR2J3, SLC22A15, LY6H, TSHZ3, TBC1D15, TSPAN18, ACSS2, ABCA8, ADAM28, CSAD, AGPAT4, RFX7, CELF4, CLVS1, PMEL, EPN2, RIT2, BTG1, BICD1, CNGB1, AACS, RAPH1, LRFN5, SHOX2, CFAP221, PPFIBP1, DNAAF4, ENO4, CNTN1, TP53I11, WLS, AFDN, MT-ND1, GATA3, ZIC4, ECT2, FCHO2, MBNL2, SAMD12, PLPP3, ZNF280D, ATP2C2, FLNB, NTNG1, ID2, TENM4, PIK3C2B, ITPRID1, TNIK, KCNJ3, RBMS1, TENM1, RGS9, MCF2L2, METTL25, CSPP1, CTDSPL, SV2B, ABTB3, MAPK10, RASSF8, TMEM117, ZC3H12C, ABCA5, LCOR, DNER, SMARCC1, SNRPN, SULT1C2, GALNTL6, LINGO2, H3-3B, CST3, EZH2, HMGCR, ADAM12, DIPK2A, PARP8, LSS, DMD, NINL, MPPED2, CHRM2, EDIL3, SRGAP2, PRRG1, IL12RB2, NRP2, ARID5B, PRUNE2, GFAP, CLU, CD44, CEP128, LUC7L, SLAIN2, SULT4A1, TAFA2, SEMA4D, GTF2IRD2B, PRSS12, CIRBP, DIXDC1, NCK2, MSMO1, VWA3B, ZFHX4, USP46, PAK2, ETV1, PDE4B, GRM8, UVRAG, CSGALNACT2, MARCHF3, ZNF429, CYP20A1, P3H2, CERS6, SH3GL2, NR2F2, GRB2, SCAF11, SLCO5A1, SOX11, GNG4, DLG2, DNAI7, VSTM2A, GREB1L, SNX7, FUT9, LIFR, ABCG1, S100A10, FOXK2, PDLIM5, FXYD6, KCND2, ZEB1, HS3ST3A1, NRP1, ANKRD6, HYDIN, CCS, SEPTIN1, ANKRD55, NECAB1, XRRA1, CD63, BBX, PNPLA3, RBM41, AMN1, CALD1, NR4A2, LRBA, PPP2R2B, LZTS1, GLYATL2, PRLR, ARMCX4, SSBP2, NSMCE2, NBEA, RSPO2, CUX1, CA10, PFKM, KCNQ3, SLC8A1, ARHGAP15, FAM110B, BCAT1, TRAPPC2, ARHGAP44, ZIC1, PBX1, TNPO1, NSG2, PLXNA2, ATCAY, SQLE, SHC3, FBXL17, FBLN1, QTMAN, BRINP1, CCDC191, ST6GALNAC5, TMEM179, TFDP2, KLHL7, PELI2, GALNT17, DOP1B, ROBO2, SOBP, GLIS3, FKBP10, FBN2, RGPD2, SPIRE1, DPP10, TOX3, FGD4, SLX4IP, NAB1, FSTL4, ZNF471, TSHZ2, MLIP, SELENOI, PITX2, EPB41, MCU, SET, PIPOX, STAG3, NEDD4L, SPECC1, BRINP2, DGKB, SCN2A, LMO7, CD99L2, SGCD, CIT, ZPBP, SDC2, GABBR2, TMEM200A, CDK19, ZNF441, SYNE1, TBL1X, TIAM2, ZNRF1, JAM2, STUM, TSPAN14, AKAP8L, RAI14, ARFGEF3, PHACTR2, MYO1D, TENM2, ARHGAP28, ANKS1B, AMOTL1, DOCK4, SLCO3A1, STK32B, RNF182, MTFR1, KLHL32, NALCN, PDE10A, CCND2, SLC24A2, FGFBP3, NRCAM, MAN2A1, TNC, NGDN, ZNF124, SERPINI1, TMSB10, SPATA16, RYR3, PTPRZ1, ZNF667, ZNF341, IMPACT, EYA2, ITPR1, DDX5, HMGCS1, HYCC1, MYO5B, PSD3, LHFPL3, PAX7, CORO2B, ZNF354A, OBSCN, XKR6, EML5, HFM1, HSPA4L, ZNF785, CUL1, RHD, FGFR1, PDE8A, ADGRL3, NKAIN2, ANGPT1, RBFOX3, PLS1, KLHDC10, TMEM108, HPS4, ABCC1, PARD3, ATXN1, PHYHIPL, VMP1, SLCO1B1, NR6A1, NRXN3, SNAP25, NRG1, SNCA, MGLL, MYLK, DCC, CNTN4, PRICKLE1, CNKSR2, CHD7, ALPK1, PTPN4, HMGA2, PPP4R4, CCDC30, FRMPD3, KCTD16, NPHP1, SRRM3, MTCL3, NEK7, SOX5, SLA, ACSL6, SLC35F1, MGAT4C, COL9A3, TRAF3IP2, GAL3ST4, ZNF521, ENAH, ADK, AK8, RNF43, ALCAM, PCSK5, TOM1L1, CXXC4, EIF2AK3, RIPPLY2, GRM1, CTNNA3, IL3RA, CHD3, PELI1, NAA15, KLF12, EPHA6, NDRG1, STT3B, SLIT2, SIPA1L1, BMP5, EPHA7, PCDH15, COG5, NXN, GABRA2, ZNF483, ST8SIA4, METTL15, SAMD5, PHACTR1, MEIS2, PRKG2, NUMB, NEUROD2, NPR3, MAML2, FNBP1L, SCN1A, UACA, PRICKLE2, OLFM2, PSMG4, LRRC3B, WDR86, SYNE2, SREBF2, GTF2H2, SEMA5A, SNX14, SLC17A7, FEZF2, SORT1, NKAIN3, CSGALNACT1, ANP32A, CALN1, TRMT9B, LINC02798, PHF20, PPP1R1C, SLC38A2, ZFPM2, PLCL2, NDUFAF2, NYAP2, DOCK2, ERBIN, CNTNAP2, ANKFN1, AUTS2, TCF20, RAB27B, KIAA0319, RCAN3, PDZRN3, NEUROD6, ZEB2, LDB2, IRX3, PTPRO, B3GLCT, TRIM66, IMMP2L, UTRN, RIMS1, RELN, SLC4A7, PARD3B, CFAP54, RIMS2, GRIP2, ST8SIA3, KCNMB2, ZNF701, EYA4, COPG2, KAT6B, KCNB2, ZBTB18, SLC26A4, MALRD1, TMEM132A, ADARB1, FAM171B, THSD7A, ARSG, OXR1, SYT9, CYRIA, SLC44A5, PTPRE, TMOD3, PAM, MPPED1, KCNK1, SCN3A, PCDH11X, REDIC1, ZNF385D, KLHL1, SLC2A13, NCALD, FRMD4B, N4BP2, KIAA1958, SYNGAP1, DPF3, GRIA4, IRX5, SLC15A5, CACNA1E, DIMT1, HIBADH, MSRA, WWC1, GRIN2B, EPB41L1, SLC24A3, FMO5, SOX6, TMEM232, CMBL, GPD1L, DLC1, LRP8, EFNB2, VWA5A, OPCML, INSYN2B, ABLIM3, NT5C, AMPH, PRELID3A, GLDC, MGMT, MT-ND3, ARHGAP8, GRM3, ZNF827, CHD6, LYRM2, RPS6KL1, ALK, TRPC1, GPR137B, LRRC37B, PACRG, CDHR3, PRKAG2, GLRA3, KCNC2, SMARCA2, OSBPL8, ADGRB3, EPB41L4A, GFOD1, SPATA6, RBMS3, PPP2R5A, GLIPR1L1, PDE1A, HNRNPH3, LMO3, CSRP2, AP1S2, RTKN2, PLXDC2, LGALS3, PLEKHA7, HEPH, KCNH1, PPEF1, CTTNBP2, SPATA17, SHTN1, CSRNP3, SLC16A10, APBA1, BACH2, DPYD, NLRP2, AHCTF1, LRRC4C, ANOS1, EMX1, HS3ST5, CCDC171, POU3F2, RBBP4, DAB1, SRGAP1, TMEM255A, VPS13B, MCTP1, SNTG2, ARL17B, ST8SIA6, PTPRD, UPP1, HNRNPLL, EPB41L3, NCAM2, KANSL1L, ABCA1, CGGBP1, GDAP1, NALF1, KLHL4, LHX9, ZNF44, DDAH1, LIN7A, IL7, CADM2, PCSK1N, NEK1, CNR1, RFX3, SORCS2, ZNF423, ADGRL2, SYN2, MAN1A1, PUDP, RCN1, ZBTB7C, ATP11C, MT-ATP6, SV2C, ERC1, SCPEP1, MAP4K4, SPOCK3, RAB3C, KSR2, UBE2E2, ACYP2, C1orf54, SSX2IP, POTEF, CHRM3, ALG13, LUZP2, RASAL2, ACLY, FGF14, S100B, RANBP17, ARHGAP18, PTN, ETV6, KCNG1, ABHD6, ID4, MT-CO1, UNC5C, SCG2, EHMT1, NEO1, DNAH7, SLC17A6, CSMD1, UNC13C, MTHFD2L, FAM117B, RGMB, PTCHD4, MARCHF4, THRB, GSE1, SLIT1, H1-10

Column: NIHMS2113394-supplement-Table_S3.xlsx-ST3A-names
Genes (2079): ATXN2L, GATA3, ZNF621, SLC2A1, FOXH1, CDK14, HERC4, MTHFR, PSMG4, WBP2, MEIOB, XXYLT1, SLC25A16, PDE5A, IL1RAPL1, DOK6, RUNX1T1, PREP, PTAR1, CCNL2, DNAJC6, PIM3, RGL1, SLC25A12, WNT7A, MCEE, GPR137B, LENG8, CASD1, PTPRN2, TTC39C, DPYD, RPL36, MTSS1, TAFA4, SPTAN1, AGPS, EIF5, PIP4K2A, MT-CO1, CACHD1, EPHA3, BAG3, PITPNA, PTGR1, NMRK2, ARFGEF2, ZNF804A, MAB21L2, FAM131B, MMP24, NEO1, LPCAT3, NEK9, SCYL1, GEM, MORF4L2, PPFIA2, APOO, PPFIA1, PLEKHG1, SHF, GPR50, RAB3B, NRP2, CSMD3, GOLGA1, CDH9, ACVR2A, SERGEF, RANBP17, CTNNA3, RANBP1, FPGT, PATL1, CD5, ADAMTSL3, ZNF680, NAPA, CHTF18, KLHL24, PAM, WDR86, LDAH, CCDC82, SLC13A3, FYN, RAB3IP, DACH2, AGPAT4, MT-CO2, DTD1, SLC29A2, CRYAB, MYO5B, IQUB, CACNA2D2, PSMD10, CFAP144, CHL1, TOP2B, CEP97, LIPI, SMURF2, NUDC, MARCKS, CAMTA1, EPC2, ZNF273, SNX7, PABPN1, QSER1, COL9A2, TUBB8, GRIK1, PIR, MT-ND4, IFITM3, SCML1, TRIO, ZNF765, MXI1, NELL2, RBM4, NRXN1, ERO1A, PCDH7, SMYD2, DNHD1, BTG1, ARLN, SNRPA1, RADX, SLC8A1, DLGAP2, RNF182, SH3PXD2B, BICC1, LRRTM3, SEC61A1, PARN, HRH2, SSX2IP, DLG1, ACSL4, BNC2, RASA4B, RINT1, PRKCE, MROH6, EFCAB10, COL4A5, ONECUT1, TRAPPC2, NOX4, CEMIP2, MIA3, ZNF217, NRXN3, ADAMTS6, ARL4A, ZNF827, KCNK10, VCAM1, LRTM1, TIMM44, ENO2, ATG2A, ZNF260, KAT2B, PKIA, PRDX4, ATAD2B, DSCAML1, CLMP, TTC23L, CSMD1, FAM184A, LRRC34, TCP1, ZNF124, CALU, BTN3A1, LRRN3, WLS, UACA, CDH18, GRIK5, ATP2B4, ZFHX3, PPIL4, MYT1, UNC5D, NUP98, PLEKHG4B, LPIN1, DOCK11, AFF3, FGF13, RABGEF1, LRRC4C, SRP54, MRAS, CELF5, RNF220, SYT1, ZNF442, KCND2, RBM28, MTUS2, TENM2, ZNF37A, CRHBP, ACTN2, MRPS6, FOS, CLCN6, FAM91A1, ABAT, HSPA6, CCP110, DENND1B, DNAAF9, SV2C, CKM, PDP2, FUT9, PTP4A2, ENPP5, SYTL2, SH3D19, KRI1, ASIC2, POU6F2, PSMD8, PDXDC1, AKAP6, ZYG11A, HSPD1, OLFM1, LARP4, KIF21A, AOAH, ZNF704, HAT1, STOX2, SRRM3, ZNF502, NXPE3, KMT5B, TRIM2, RNF121, INSYN2B, TNIK, DUOX1, RELN, SAFB2, OSBPL5, SLC35D4, DAP3, FRMPD4, MTUS1, MYT1L, RIPOR2, IDI1, ZNF732, TP53I11, GON4L, AK4, FBXL14, FBP2, NETO1, GRIA3, ARID5B, LCLAT1, RERG, PLEKHB2, QKI, ENSA, CTSC, CWF19L1, GLDC, HAP1, MID1, RYR3, NDST3, ATAD3A, NOP58, RNF144A, TMED3, C19orf25, SHC3, RDX, NPAS4, XKR6, ZNF483, SLAIN1, CCDC91, BANF1, PQBP1, KCNQ1, LUC7L, RFC3, PFKFB3, ZC3H12C, ATCAY, REEP1, SRPRA, RPL30, TCEAL5, CHFR, DSTN, COPS2, NMNAT2, BABAM2, NDUFAF6, ZNF521, PPFIA3, ESRRB, YEATS2, ACBD6, MVP, GOLPH3L, KCNMB2, KDM4B, OSBPL6, PC, UBASH3B, ZNF804B, PPEF1, ADGRL1, BSN, C1QTNF7, SLC25A29, CSMD2, GALNT9, HS3ST4, CD200, TMEM108, GLUL, MED14, SOX3, TMEM132D, DLG2, EAF2, HDAC4, GREB1L, MT-ND4L, AFAP1, GRIK2, EDIL3, ZMAT1, ABI3BP, BEX2, UBE2E3, ANXA2, RNASET2, LYPD6, PEA15, FAM13C, NTRK2, SMARCA4, INSIG1, CPEB2, MAGI2, GULP1, MT-ND5, EPM2AIP1, GPC6, ISL1, STKLD1, ARL17A, HSPH1, ANKUB1, ZNF10, MACF1, VEPH1, DAPK3, POLR2C, GALNT13, TCEAL2, SFMBT2, BARD1, NTM, SLC7A8, GNGT1, DNER, PRPF4, TMPRSS9, TFCP2, VAV3, CNTNAP2, GTF2IRD1, EMID1, LRRC49, CDK5RAP2, SYT6, OLA1, CLDND2, TBX10, LHFPL6, CXCR4, ELAVL2, CTTN, POTEI, NXPH1, PTPRZ1, SPTBN1, NRIP1, MARCKSL1, SMARCAL1, KLHL1, NEBL, SPIDR, CEND1, HSP90AA1, GLCCI1, UST, TTLL7, RORB, ANPEP, ZNF33B, ST6GALNAC5, ZNF83, TCF25, PLXNA4, RASGEF1B, ZNF423, EDA2R, CKB, COL23A1, JPH4, EXOC7, ANXA5, TRPM7, SACS, POU2F1, H2BC15, BICD1, FAM3C, AMPH, MAGI1, NAV3, ITGAV, CBLIF, CALD1, DTD2, CRB1, TAFA2, NEU1, C1QL4, SOX4, SWI5, KNOP1, LDHA, FHAD1, TNFRSF19, IAPP, CTIF, DCBLD2, HEPH, BBOX1, AGBL4, PRICKLE1, AARS1, RASGRP3, HSD17B14, PTRH2, CUX2, SORBS2, PDE4D, KCNG3, NR4A2, NUP210L, MGMT, PAPPA, ELP2, CTNNA2, TM9SF2, CREM, NFX1, JAM2, GRIK3, DNAH10, PXDN, SPTY2D1, LHX4, SDK1, PHF21A, SLCO1A2, DCDC1, GALNT2, VAX1, C1orf21, USP25, TSPAN18, RAB9A, ZSWIM6, MAP6, C2CD5, RIN2, LAMP1, PHLPP1, PRKCB, DCLK1, CSTF2, GRK4, PPFIA4, NSL1, ACSS3, FABP7, ADAM19, ARHGAP24, G3BP1, RYR1, RUVBL1, SYP, P2RX3, PIH1D1, SVIL, SPATA13, HEATR5A, DLG5, HAGHL, CEP44, PLCL1, THSD7A, NUFIP2, SORCS2, NSFL1C, BAIAP2, EPHB1, LY75, ZNF536, DPYSL3, TSHZ3, SYVN1, MT-ND2, FRMPD3, PPP6R3, TSHZ2, ACTR3, KCNH5, TFE3, C11orf24, CACNA2D1, PPARD, MEIS1, NLN, CYBA, DCLK2, ATP1A2, SMARCC2, DECR1, RGS12, SAT1, SLC30A5, MLH3, RTN4RL1, FOXP2, PGBD5, ERI1, DHRS3, PKM, ARRB1, ZNF717, FGD5, BRINP1, GBE1, CCDC62, TUBB3, MFSD6, UAP1L1, BEX3, AHSA1, CDK11B, AP5Z1, AUTS2, TACC2, SNAP25, DNAJC9, GSTP1, TRIT1, WWC2, NRN1, PFKFB4, ASXL2, TMEM259, LRIG1, EIF1, ARHGAP10, LRRFIP1, ENC1, ARNT2, CDK2AP2, RPL41, CHRM3, LTO1, GGNBP2, MAP1LC3A, GSE1, FOXN3, ANKRD36C, DOCK3, SCPEP1, ZNF880, PSMA5, KIAA0825, SNX3, NAB1, CAPN1, MMP24OS, FGFR3, FAM184B, PTCD1, MTMR7, HIP1R, TLE2, DACH1, FAM169A, VPS51, NPRL2, FHIT, PEBP1, LIMD2, LSMEM1, KLHL25, ANKRD36, EBF2, RUNDC3B, GREB1, CNOT6L, SRCIN1, MAK, GOLGA3, AARS2, NR2F2, PDK3, ZNF491, OFD1, TCTN1, KLHL2, EGLN1, GAD1, GYG2, TBC1D23, TANC2, NRXN2, SPAG16, BNIP3, SEMA3E, FNBP1L, VWA8, DENND2A, SLC35A2, WDFY3, OSTM1, SLC22A23, ITPR3, ARPC1B, AP1G2, DRAXIN, TJP3, SCG3, CCDC88A, RENBP, TOM1L1, JPT1, TOM1, STUM, TLN2, CD55, ST13, GARNL3, CXXC5, BLVRB, PMM2, HECW2, TMED8, USP43, EIF2AK3, DNTTIP1, GALNT1, HK2, HRK, PIM1, UNC79, PHYHIPL, MMP17, ZBTB8B, SETBP1, SIRT2, MMP16, MPDZ, SPIN1, NPAS2, DMD, UVRAG, NUMA1, CTC1, FAM227B, TSPAN5, TCERG1L, SF3B2, GPR161, CTSV, SATB2, FRRS1L, DNAJC3, ABCC1, GRIN2B, OTUD5, AGAP1, MARCHF4, TENM3, PDE7B, BMPR2, ARFGAP1, SPSB4, BCAR3, NUAK1, EIF3M, ST8SIA2, SRRM4, TCF7L1, RBPMS, JAZF1, SLC5A3, CACNA1A, SNTG2, PLOD2, RORA, SLC3A2, DDHD2, BCAT2, FANCL, AFDN, FAM149B1, KHDRBS2, ZNF609, ARMCX1, KLHDC8A, TAF13, NUDT21, COL6A6, SGK2, MCUB, PPARGC1B, LOXL3, AKAP12, PHACTR1, MYO1F, ABLIM1, LHFPL2, DYNC2H1, ZNF44, CALN1, C9orf153, BCKDHB, CC2D2A, BORA, ARHGAP25, TIMM17B, RRAGC, TTYH1, CDK11A, KRCC1, AKT3, CUX1, PRPH, PI4KA, ZNF605, PDE11A, GOLGA2, PSMD11, TUBA1A, MAPK1IP1L, ZNF546, TUBB2B, H2BC5, CCS, SPTBN2, CABIN1, GP1BA, AGMO, MGAT5, SPOCK1, GOLGA8A, ADRA1A, RARS1, PTPRJ, NDUFS8, RGS8, EXOC6B, ZNF440, TMEM14B, SYMPK, DPYSL2, TMEM161B, CLVS2, TBL1XR1, GLRA2, SLC35F3, DPPA4, SERPINH1, ITGA6, TMEM41B, TGIF1, CACNA1C, TOPBP1, CADM2, SPOCK3, PPM1L, TMSB4X, FAU, CCND1, ITGA5, ASXL3, MCTP1, VMP1, SFRP2, TEX9, TRMT9B, TMEM232, SPARCL1, AHCYL2, ST6GAL2, SLC15A4, BLZF1, GPR176, POU3F3, CNTNAP5, ODF2L, ATG101, PURB, HHIP, MLEC, GALNT7, EIF2B1, AOPEP, ASAH1, MUS81, CFLAR, SOCS3, MSRA, PDLIM5, SYCP2, ROCK2, TSPAN13, RRM2, ZFP36, BAHCC1, TTR, CNTN4, MAP3K20, KLHL23, PCDH15, NPAS3, HK1, NVL, DOCK6, MED8, BAMBI, TMEM196, TGFB1, ATP11C, ENOX1, UBE4A, ZDHHC14, SEMA6D, MAP1LC3B, MT-CYB, XPO7, MLLT3, BEX5, EHBP1L1, PGM3, LY6E, ILDR2, SYT7, POLA1, DDX19A, DDX55, CORIN, SART1, SYNGAP1, P4HA1, EOGT, NCOA2, DIS3L2, OXNAD1, LPGAT1, CACNA1B, RPS6KA3, ZNF93, TRIM13, HSPB1, PAX6, LNPK, ZNF711, EDNRB, STMN4, ZFP36L2, FER, ZDHHC2, ATP9A, ARK2C, GNAL, PTCH1, TM9SF3, WBP2NL, ELAVL4, NCOA1, DPY19L3, LRP2, TCIM, MPPED2, LMO3, HDAC9, PCBP4, ACER3, CYRIB, VIM, EPB41L4B, CARHSP1, FAM20A, SNX2, FRMD8, ARMCX3, LHFPL1, MAP4K3, SH3PXD2A, SCFD1, TIMP1, DIAPH3, SLCO3A1, TCEAL9, DAPK1, GNB3, JAK1, UBN1, HSPA9, SEMA5B, TPM1, EVL, HDGFL3, GLI4, RNF150, CHD5, TIPE1, CD302, ANO10, FEZ2, PROS1, GFOD1, BAZ2B, COL4A6, PHC2, IGF1, IL12RB2, WNT7B, SELENOS, KALRN, TAF1D, DAZAP2, CA8, MVD, NR1H2, KRT10, IL6ST, NCKAP5, TMEM179, PPP1R15A, INA, CRACD, RIMS1, LRRC75A, TESK2, MCC, FRMD5, MB21D2, SEMA3A, AKAP17A, KAT6B, SNTG1, SRGAP3, RAD9A, STEAP2, RTN4, PDGFD, REC8, FRMD4B, BACH2, FHOD3, PCDH9, ATP6V1E1, IL3RA, HMGB2, PACS1, MYO1B, TIPE3, RHOBTB3, KIF3C, NALF1, NAT9, CCDC9, TTN, ACOT9, MTCL2, NPC2, PSMD5, CDH8, PLXNA2, PLS3, ADGRA3, PIK3C2A, SNX25, ASTN1, HS6ST3, DEDD2, RGS6, ARF4, STK39, SLC4A7, PUDP, PER3, HS3ST3A1, SF1, KCTD1, KCNIP3, FUT3, GFRA1, SGIP1, U2AF2, ATG4B, JAM3, SLCO6A1, EIF3I, ICA1, TCF7L2, CHN1, CYP7B1, ZNF248, TMEM38B, RPL24, ZMYND8, ZNF354C, VXN, CA5B, AMMECR1, LDLRAD4, VOPP1, SORL1, SEC24A, MEIS2, POLR2J3, KDM2A, PGM5, LDLRAD3, SLC25A20, LTBR, ZNF563, TCF4, SYCP2L, ZC2HC1A, AIG1, KLF12, CFAP20DC, RUNX2, STK32B, RAI1, DNAH3, SLC6A5, CNIH4, SSBP3, SAR1B, GDAP1, EFNA5, ENY2, TAFA5, TINCR, RBFOX1, WWOX, RBMS3, CACNG4, LAPTM4A, FAM217A, ZNF274, TMEM263, INPP5F, PIK3R3, BRINP3, CNMD, ELMOD1, NAV2, DLGAP1, CADM1, LRRC7, FRMD4A, CEP126, CELF4, AGL, ROR2, PLXNC1, PIP4P1, ZFHX4, CSKMT, RAP1GAP2, SCRT2, NDUFS2, PWWP3A, FNIP1, DAD1, GOLGA8B, IARS1, CAPS2, ANTXR2, PLEKHH3, GPRIN3, SEC61A2, USE1, MGST3, NLGN1, ZNF506, ASTN2, TNXB, TRIM59, HAGH, RGS7, ERBB4, NRG3, GLI3, SMC4, TGFB2, RFX4, AP3D1, NPIPA1, NKAIN3, KAZN, DNAH11, NCK2, C1QTNF12, SUGCT, TRIM22, MAMLD1, HNRNPM, GADD45B, GNG2, PRTG, ZNF69, RAB32, CCSER1, GRIA2, TBC1D32, ADARB1, DNAJA1, TTC39B, GRB10, SEC22B, CDH4, SSBP2, PTOV1, UFM1, FSTL5, TRIOBP, BMERB1, TOX, STX5, ST7, ANK3, RPS6KA6, ARID3A, PRCP, NOVA1, PAK5, PRH1, OPCML, B2M, EPHA4, CHD2, NLRP2, MBNL2, EPB41L4A, SPC25, UNC13C, PURG, DOCK4, GPR107, NRCAM, ENO4, ARHGAP28, MYO5A, GCNA, NOTCH2, TNS3, DONSON, TOGARAM1, IFRD1, VAT1L, SLC16A14, CADPS2, CCDC85A, GOLGA4, FUT2, ARHGEF10, RIC3, SAMD3, SYBU, LCA5L, ENO1, TMEM178B, PRICKLE2, FGFR1, NHS, SMOC2, PIK3R1, WASHC2C, LYSMD3, SYAP1, ZNF608, CDH20, PDCD7, COBLL1, FGFR2, H2AJ, PLEKHA6, RPS6KA2, PRKG1, DPP10, BRCA2, NIN, HSPA1A, ITGB8, RCC1, AASS, RPS10-NUDT3, ZNF397, SAMD12, USP9X, POU3F4, PAH, GRM7, NOAZFP, SLC44A5, FMN1, SPICE1, ESRRG, FBLIM1, YARS1, STARD4, DRC11, RAB18, TMEM117, PDE9A, BST2, ASB18, DCX, NREP, ZNF532, DGKD, NCOA3, RPS12, RELA, OSBP, SLCO5A1, EIF4ENIF1, NBPF26, FILIP1, RHD, RERE, KIRREL3, ZNF266, KCNQ3, CALM2, FKTN, STIP1, MED6, MBOAT1, TPI1, RPL37A, SEC31A, C20orf203, UTP20, GALNT16, TMEM50B, TNR, RSRC1, SESTD1, ATRNL1, ENPP2, CHEK2, SULF2, TYW1, GRM3, PNN, PKNOX2, MGAT4C, ST6GAL1, TPM2, SHROOM3, BCAT1, HOMER1, C14orf119, PCDHGB6, JMJD6, TOP6BL, DEGS1, GFPT1, FANCB, GMCL1, ARX, ZNF814, KCTD3, PREX2, CTNND2, MCMBP, SVOP, SAMD5, EBF1, KITLG, TYR, MICU3, LAMP5, YTHDC2, TFAP2B, LACTB2, AMZ1, CHRNE, NFASC, PLEKHA2, PPAT, CADPS, CDH13, PSMD14, DPYSL4, SCD5, ANKDD1A, SYNPO2L, SCD, SEC24D, MAFG, H1-0, LSR, CSRNP3, SQSTM1, SEMA6A, TMEM132C, TVP23B, CDK15, STMN2, FGF14, EXOC4, MAP4K4, CDKN1C, KCNT2, BBS1, HERC3, HIF3A, CACNA1D, AHNAK, KCNC3, CRY1, HECW1, VDAC3, BTF3, ONECUT3, NCBP2, ADGRV1, CROCC, BOC, LRRC4B, XPR1, ST8SIA4, TASOR2, SLC30A6, QPRT, TMEM200A, FBXL17, ASMTL, HSPA1B, SLC2A3, SLIT1, WRN, KLC4, AUH, MAML2, GLMN, TTC6, ADAMTSL1, TACR3, PTPN4, BIN2, SLBP, FAM162A, ZNF565, CTTNBP2, TNS1, APBA2, GFPT2, RYR2, FOXP1, SORCS3, WDR6, CDK6, CADM3, LIN7A, PDS5B, VIPR2, MGAT5B, BICDL1, EIF1B, KLHL29, PDE1A, PKIB, NOTCH1, TNNI3K, MFHAS1, ROBO2, XKR4, SOBP, NEFL, MOSPD2, PARD3B, TCFL5, IL1RAPL2, ELMO1, GPM6B, MROH1, ANO2, MN1, RNF114, BNIP3L, TMTC2, UBE2G2, MVB12B, HM13, TMF1, SH3GL3, MAPK8, RPS3A, SLIT3, RPA3, ALG13, ARHGAP21, DOK5, CPT1A, KCNIP1, RAB3IL1, MAJIN, FRRS1, PTPRK, ZBTB16, FGF12, TP53BP1, CDCA2, HNRNPL, CCND2, EIF2S3, ST6GALNAC3, NBEA, NAV1, AR, SCAPER, UXS1, GLYATL2, FGF9, SNX32, PREX1, SNX31, CDH12, HOXB3, ZNF618, CHRM2, RPLP1, EPHA7, ROR1, MT-ND3, IRX2, MARK4, ABCB1, SHTN1, EBF3, CNR1, GALNTL6, PLEKHA1, CDK17, P4HA3, ZFPM2, COPB2, DSN1, STX3, POMP, NPEPPS, DUSP16, ST18, ADAM22, DCAF10, FLCN, ZNF441, KIDINS220, SEC23IP, ADARB2, ZMIZ2, ZNF799, SREBF1, PELI2, MEGF11, CYGB, TMSB15A, CWC25, HMGCS1, UNC5C, GNAQ, FKBP10, CDIN1, PTGDS, ADD2, VPS26C, LHX2, UBB, FLRT2, KLHL15, SPOPL, CNIH3, TRIM65, UPF2, CERS6, USP28, PODXL2, FARSA, SCN3A, CDH6, RETREG1, CRLF3, HFM1, DNAI1, KIAA1549, PRKAR2B, IQCB1, TARS3, RGS17, CAMK1D, KIN, POU3F2, MT-ATP6, ATP1A3, ARHGAP32, SLCO1B1, TOX2, GLB1, ARB2A, NAF1, VPS53, NYAP2, NTN5, HNRNPF, IFNGR2, PELI1, KATNAL1, MYO16, SRSF7, LIN54, ATG4A, PCDHB5, UBAP2L, ZNF528, NKX6-1, ZNF512, RFTN1, SYT4, SCAMP3, GOSR2, PPP1R14C, PRKD1, RNF152, MAGEH1, PNRC1, CLVS1, KCNK2, GAS7, CLEC5A, MECOM, SUMF1, TIAM1, C1S, GNG12, TMEM39A, VRK2, CACNB2, DDIT3, XDH, ZMIZ1, TPD52, CARMIL1, RNF217, MAP2K6, ANKRD44, COQ10B, AIF1L, NLGN4X, GAD2, DAAM1, CD63, ANK2, SHC2, ZNF883, SLC26A11, KSR2, SPIRE1, TMEM120B, TFB1M, MCU, FAM228B, RHBDL3, CDH2, CCDC18, TSPAN7, ECEL1, KCNH8, ADGRL3, ZSWIM8, MTX2, CCDC3, MDGA2, NDST4, NFIB, E2F4, SLC9B2, ZNF583, ANKRD45, SCML4, ACYP2, PITPNC1, CEP162, KDELR2, DARS1, USP36, ACAT2, LRGUK, GRM5, OIP5, GADD45G, TBC1D9B, WHAMM, R3HDM1, L1TD1, BEND7, ANKRD7, EMB, KDM7A, SOX11, NRG1, THOC3, DNAH2, FAT3, ZBTB18, WNT5B, PLEKHA5, RBFOX2, DDX10, ROBO1, NID2, LRP1B, TET3, ELL2, PPP2R2B, ZFPL1, IRX5, INHBA, ARL15, NEDD4L, SPON1, FBXO16, GPR137C, HEY2, PNPLA3, FAM110B, ZNF292, ZDHHC24, LYPD1, PKD1L1, CELF2, SEPTIN10, ARHGEF4, NAALADL2, MXD1, TBC1D5, KLRD1, H2AC6, NUSAP1, MYCBP2, EBF4, GPM6A, KNDC1, NEGR1, GOLM1, EIF1AD, AHI1, NKAIN1, PATJ, TTC9C, FSIP2, INVS, MAPK10, SMOC1, NEK5, ITGA9, NHSL1, ACTN3, CXorf38, SLC30A3, SRR, ZNF714, ZNF718, PLEKHH2, ZNF385D, LIMCH1, PLPPR1, ALPK2, PROX1, SNCG, SOX5, NME3, SHOX2, FOXN4, DDX39A, NRSN1, MTCH1, RBM4B, CORO2B, ECT2, NFIX, GRID1, MED10, CSGALNACT1, DISP1, NCALD, TENM4, MAP2, PDE10A, GNL2, CCDC7, VPS37B, ZBTB8A, CRYM, HIVEP2, NTRK3, DCC, WNK2, TMEM163, POTEE, CA11, YAP1, GART, PCDH11X, TAC4, CLCN7, FIGN, CNTNAP4, RMND1, ZNF562, HSPA4L, NR2F1, EVA1A, CCDC92, FDPS, CCDC59, CORO1C, NEFM, CHORDC1, GLI2, RCC2, ZFP41, NSD1, FRMD3, PRDX1, MYO1E, IER2, CRMP1, ANKH, CREB5, PDZK1, ANKRD18B, CNTN5, HDHD5, PTBP2, ACBD3, SPDYE21, CECR2, FAXC, QTMAN, APOE, DNAH17, PTPRM, ANTXR1, PPM1E, ELOVL5, LCNL1, ETV6, DTNB, NXPH2, SLC17A5, GALM, CKS2, CLEC4A, SBNO1, PDZD2, TDRD3, COPA, SCN2A, PLAAT3, ATP1A4, KIF26B, FARP1, AEBP1, MAX, BBX, EIF1AX, SHOC1, TLE1, MRPL18, CTHRC1, WDR59, PLCL2, PDE4B, GAP43, VPS41, FILIP1L, ZNF362, HOXA3, RREB1, MEST, PDZRN4, PLCB4, SRPRB, CDH10, PTPRG, PMEL, LOC102724594, DNAJB1, SLC33A1, ZNF462, NKAIN2, SUCLG2, STRBP, RRBP1, MRTFB, MSI2, UBA2, LY6H, TRDMT1, KPNA3, PFKP, HAUS4, POLA2, KIF20B, RPS6KL1, CRISPLD2, VEGFA, PLPPR5, EPC1, TCEAL7, HES6, SKAP2, SUGT1, RIMBP2, B4GALT6, STXBP5L, LEPR, LRBA, TBC1D15, DNAH6, CENPM, PER1, RGPD2, ACOT13, FABP3, PTPRD, CYP51A1, CACNB4, ZNF90, MYH14, MTOR, CACNA2D3, PDE3B, VSTM2L, DPYSL5, GABRA5, SIAH3, TET2, FRY, CPEB1, VGLL3, HGSNAT, ABHD3, VEZT, TXLNG, FTL, PCDH19, TCF7, KIAA1549L, IGFBP2, GRIPAP1, SLIRP, OLFM2, PKD2, SYNPR, SMC2, MSL1, IFI44L, PRRT2, ENTPD7, FDFT1, IMMP2L, PMEPA1, RBP1, NTNG1, COMT, FST, RPL15, ARHGAP29, SHC1, RPL10A, RPL35, ADAMTS19, HS3ST5, EDA, SCFD2, PIKFYVE, GPSM2, FMN2, RIMS2, CELSR1, NELL1, DST, PRDM16, VGF, SORBS1, RAPGEF5, SPATS2L, SHQ1, LRFN5, GRN, ZNF875, NCAM1, AMOTL1, NR4A1, GRIP1, ATP8A2, TARBP1, CHD7, NSUN7, THBS2, SLC3A1, GRIA4, PDK1, KDM3A, ST3GAL5, CHKA, IAH1, MAP7, PTN, WDR72, PRMT8, PARP8, ATP6AP2, PBX3, ERC2, NR6A1, DNAJC22, ATP6V0D1, SYN3, MT-CO3, RAB6A, EFCAB13, DDR1, FZD7, PRAG1, CYB561D2, DENND1A, IQCM, PLCB1, ADGRB3, GABRB3, SCG5, PPME1, TMEM132B, MAPK11, STXBP5, RALYL, LANCL1, LRCH2, PTPRO, NONO, RAB3C, LRCH1, GPHN, PHF1, EMD, PBX1, SUCO, DNMT3B, CAB39L, C1QTNF4, HTR2C, WWC1, ADCY2, ARID1B, DGKI, UNC45A, FRAS1, PCLO, CEP128, MKRN2, NCAM2, HOXA2, ASAP2, GP6, VCAN, EPHB2, FAM171A1, CFAP96, DHRSX, DOCK7, KIAA1328, BTD, TACR1, ZIC2, HOXB2, PLEKHA3, FBN2, RAPGEF4, ASIC4, LRRIQ1, CDON, SDCBP, DDX18, NLRC4, ADAM17, INSIG2, STMN1, LHFPL3, FOXG1, STS, SYNC, ZCCHC7, HS6ST1, FAM199X, MAML3, POLR3D, SEC13, KHSRP, PDGFRA, ZDBF2, EPHA5, KLHL28, P4HA2, CACNA1E, ARID1A, PET100, GRID2, GRM8, DDX3X, SNRNP48, ST8SIA1, SH3YL1, ANOS1, PODXL, LRRTM4, PLEKHA4, ELOF1, PHACTR3, IGDCC3, RPS2, HYDIN, HOXA4, FBN3, STAG1, DDB2
